Paper: PMC329120
Gene lists read by software from the paper's tables and supplementary files (Rummagene). Names were converted to human gene symbols, whatever the organism studied; row order is not kept.

Column: gb-2003-4-11-r72-s4.TXT--753P9
Caption: data file 3, a list of SNPs used in the analysis (Additional data file **4**)  Additional data file 4A list of SNPs used in the analysis  Click here for additional data file
Genes (197): ABCG2 ABI3 ADA2 ADAP2 ADCYAP1 AKR7A2 ALG3 AP2M1 AQP3 ARPC5 ATP1B4 AUP1 B3GALNT1 B3GALT4 B4GALT2 BCL2L10 BCL2L2 BMP10 BORCS6 BPHL BRWD1 C6orf15 CALML3 CARHSP1 CCT7 CD160 CD3E CD59 CD63 CDC23 CDC37 CDC42EP3 CHAD CHRAC1 CHRNA10 CLCA4 CNPY3 CORO2A COX15 CPSF6 CXCR6 DNAJB9 DNPH1 EFEMP2 EFS EIF3K ELF5 ETV3 FGF21 FGR FIBP FIGN FOXP3 FZD1 G6PC2 GHSR GJA5 GPD1 GTPBP2 GUCA1B HAS3 HEBP1 HEMK1 HIGD1B IL17RB IL1RN IL20 IRX4 KCNK4 KLK5 KLRF1 KRT2 KRT75 LALBA LBP LCN2 LENEP LGALS13 LIG4 LPAR6 LSM4 LY86 LYPLA2 MAD2L2 MAGEA1 MAGEA11 MAGEA12 MAGEE1 MAGEL2 MAPK7 MATN4 MCTS1 MED6 MIA MINPP1 MLANA MLLT1 MOCS2 MS4A7 MXD4 MYL2 MYL3 NAB2 NAF1 NDRG1 NELFA NEU2 NEUROD6 NFKBIA NFKBIE NKRF NLGN3 NOL3 NPRL2 NR2E1 NSD3 NTHL1 NUBP1 OMP OR2S2 OSER1 PAX4 PCDHB1 PCDHGC5 PDE6H PF4V1 PFN1 PHB1 PIN1 PLA2G3 PLP1 PNMA2 PNPLA4 PNRC1 PPIF PRELP PROP1 PRR4 PSORS1C2 RDH8 RFX5 RNASE3 S100A2 SCGB1D1 SCGB1D2 SEMG1 SEMG2 SERPINA10 SERPINA7 SH2D3C SLC31A1 SMNDC1 SMUG1 SOCS6 SPDEF TALDO1 TAS2R1 TAS2R16 TAS2R4 TAS2R5 TBCB TBCC TCP11 TEF TLX2 TM9SF1 TNFAIP1 TNFAIP2 TNFRSF12A TNFRSF14 TNFSF9 TOMM34 TP53TG5 TRAPPC3 TREM1 TREM2 TRUB2 TSC22D1 TSPAN32 TSPAN6 TSSC4 TUBA8 TXNL1 UBA7 UBE2D3 UBE2L6 UBFD1 UBQLN3 UROD VAX2 VTA1 VTI1B WARS1 WASF2 WT1 XYLB ZBTB32
